Paper: PMC11181715
Gene lists read by software from the paper's tables and supplementary files (Rummagene). Names were converted to human gene symbols, whatever the organism studied; row order is not kept.

Column: blc-8-blc211645-s001.pdf-5-Unnamed_0
Genes (8): CD274, CD4, CD68, CXCL1, CXCL6, CXCL8, CXCR2, S100A9

Column: blc-8-blc211645-s001.pdf-5-Unnamed_10
Genes (5): CD4, CD68, CXCL8, CXCR2, S100A9

Column: blc-8-blc211645-s001.pdf-5-Unnamed_21; blc-8-blc211645-s001.pdf-6-CXCR2
Genes (7): CD274, CD4, CD68, CXCL1, CXCL6, CXCL8, S100A9
